Paper: PMC5123407
Source: Rummagene, which extracts columns of genes from supplementary tables. Genes are given as human symbols even where the study used another organism, and not in the table's order.

Column: 12917_2016_881_MOESM5_ESM.xls-DIfferentially_expressed_genes-Gene_symbol
Genes (275): ABLIM1, ACKR3, ACVR1B, ADGRF5, ADGRL2, ADM, AFF2, AGRN, AK4, ALDH1L2, ANGPT2, AP5B1, APOLD1, ATP6V1C2, B3GALNT1, BAG3, BCAT2, BCL11B, BEX4, BGN, BHLHE40, BPI, BTN1A1, C1QTNF1, C3, CA12, CCL2, CCL20, CCL3, CCL4, CCL5, CCNG2, CCR9, CD109, CD27, CD28, CD4, CD5, CDA, CEACAM1, CEP70, CFI, CGN, CHRDL2, CLEC1B, CLU, CLUH, CNKSR3, CNTFR, COL4A1, COLGALT2, CRISP3, CRYZ, CSF1, CTLA4, CTNNA3, CTSL, CUBN, DDIT4, DLC1, DMBT1, DNAJB1, DNAJC12, DNMBP, EBPL, ECE1, ECHDC1, ECI1, EFR3B, EGLN3, ENO1, EPB41L3, EPHA6, ERG, ERO1A, ESR1, ETV1, F3, FABP4, FAM107A, FAM162A, FASTKD3, FCAR, FCRL4, FFAR3, FGF1, FGF2, FGFBP1, FN1, FOSB, FUT2, G0S2, GAPDH, GGT6, GJA1, GPC5, GPI, GPR132, GSDMB, GSS, GXYLT2, GZF1, HAVCR1, HCAR3, HILPDA, HK1, HK2, HSD3B7, HSPA1A, HSPB1, ICOS, IGF1, IGFBP1, IGFBP3, IL12B, IL13RA1, IL17RE, IL1R2, IL20RB, IL7R, ING1, INHBA, ISYNA1, JUN, KAT5, KATNB1, KLHL40, LBP, LDHA, LDHC, LEF1, LIFR, LIPG, LPO, LRRC20, LRRC3, LRRC8A, LY75, LYPD6B, MAGED1, MANSC4, MAPK13, MARCO, MATN3, MCRIP2, MDK, METTL24, MGLL, MLLT3, MLPH, MMP1, MOV10L1, MRC1, MRPL45, MT1A, MT1X, MT2A, MUC15, MYB, NBEAL2, NDRG1, NDRG2, NFIL3, NHSL2, NOL3, NPY2R, NR5A1, NT5E, NTRK3, OLFM3, OLR1, P4HA1, PAH, PAM, PAOX, PDE1C, PDPN, PGAM1, PGAP6, PGK1, PHLDA1, PKP2, PLA2G2C, PLCG1, PLS1, PLXDC1, PNPLA3, PNPLA8, PPBP, PPIF, PPP1R15A, PPP2R2D, PRDX4, PRKAR1A, PROM2, PRSS23, PRTN3, PTCHD3, PTPRB, PTX3, RAB20, RAB32, RAB6B, RASD1, RASL10B, RCAN1, RET, RFX4, RNASE1, RNF213, RPS25, RRAD, RUNDC3B, S100A12, S100A8, S100G, SAA4, SAP30, SCARA5, SCD, SCG2, SDSL, SEC22B, SEMA3A, SEMA3C, SERPINB2, SERPINB8, SETMAR, SFMBT2, SHCBP1, SHROOM4, SIAH2, SLC15A2, SLC1A1, SLC28A1, SLC2A1, SLC2A10, SLC35E1, SLC5A1, SLC5A9, SLC60A1, SLITRK6, SNAPC1, SNPH, SOWAHB, SPINK9, SPSB2, SPTBN2, SSH2, STEAP1, SYNE1, SYNE2, TACSTD2, TAGAP, TGFB2, TGIF1, TGM3, TIMM8A, TMC5, TMOD1, TNFAIP6, TNFRSF18, TPI1, TPPP, TRANK1, TRIOBP, UPP1, VNN2, VSIG4, WDR81, WIPI1, ZFYVE26, ZNF33B, ZNF704, ZNF791

Column: 12917_2016_881_MOESM10_ESM.xlsx-glyco_annot_fc_2_txt-Gene_Symbol
Genes (108): A4GALT, B3GALNT1, B3GALNT2, B3GALT4, B3GALT6, B3GNT2, B3GNT3, B3GNT4, B3GNT5, B3GNT7, B4GALNT1, B4GALNT3, B4GALNT4, B4GALT1, B4GALT2, B4GALT3, B4GALT4, B4GALT5, B4GALT6, B4GALT7, C1GALT1, CANT1, CMAS, CMPK1, FCSK, FPGT, FUCA1, FUCA2, FUT1, FUT2, FUT4, FUT7, FUT8, GALE, GALK1, GALK2, GALNT1, GALNT10, GALNT11, GALNT2, GALNT3, GALNT4, GALNT5, GALNT6, GALNT7, GALT, GANAB, GCNT1, GCNT2, GCNT3, GCNT4, GFUS, GLA, GLB1, GMDS, GNE, HEXA, HEXB, HK1, LALBA, LFNG, MFNG, MGAT1, MGAT2, MGAT4A, MGAT4B, MGAT5, MGAT5B, NANP, NANS, NEU1, NEU3, NME2, OGT, PGM1, PGM2, POFUT1, POFUT2, POFUT3, POFUT4, POMGNT1, POMT1, RFNG, SLC17A5, SLC2A1, SLC2A10, SLC2A3, SLC2A9, SLC35A1, SLC35A2, SLC35A3, SLC35A5, SLC35B1, SLC35C1, SLC35D1, ST3GAL1, ST3GAL2, ST3GAL3, ST3GAL4, ST3GAL5, ST3GAL6, ST6GAL1, ST6GALNAC2, ST6GALNAC3, ST6GALNAC4, ST6GALNAC6, ST8SIA1, UGP2

Column: 12917_2016_881_MOESM6_ESM.xlsx-up-regulatedDEGS_Kegg_Pathway-Unnamed_2
Genes (58): ACKR3, ACVR1B, AK4, ATP6V1C2, B3GALNT1, BCAT2, C3, CCL2, CCL20, CCL3, CCL4, CCL5, CCR9, CDA, CSF1, CTNNA3, CTSL, EGLN3, ENO1, FCAR, FGF1, FGF2, FN1, GAPDH, GPI, GSS, HK1, HK2, HSD3B7, HSPB1, IGF1, IL12B, IL13RA1, IL1R2, INHBA, JUN, LBP, LDHA, LDHC, LIPG, MARCO, MGLL, MMP1, MRC1, NT5E, OLR1, P4HA1, PAH, PGAM1, PGK1, PPBP, PPP2R2D, SEC22B, SERPINB2, SLC2A1, TNFRSF18, TPI1, UPP1

Column: 12917_2016_881_MOESM6_ESM.xlsx-up-regulatedDEGS_Kegg_Pathway-Unnamed_5
Genes (53): ACKR3, ACVR1B, AK4, ATP6V1C2, B3GALNT1, BCAT2, C3, CCL2, CCL20, CCR9, CDA, CSF1, CTNNA3, CTSL, EGLN3, ENO1, FCAR, FGF1, FGF2, FN1, GAPDH, GPI, GSS, HK1, HK2, HSD3B7, HSPB1, IGF1, IL12B, IL13RA1, IL1R2, INHBA, JUN, LBP, LDHA, LDHC, LIPG, MARCO, MGLL, MMP1, NT5E, OLR1, P4HA1, PAH, PGAM1, PGK1, PPBP, PPP2R2D, SERPINB2, SLC2A1, TNFRSF18, TPI1, UPP1

Column: 12917_2016_881_MOESM6_ESM.xlsx-up-regulatedDEGs_Pathway_Common-Unnamed_2
Genes (41): ADM, BHLHE40, C3, CCL2, CCL5, CLU, CSF1, DDIT4, EGLN3, ENO1, FGF1, FGF2, FN1, FOSB, GAPDH, HK1, HK2, HSPA1A, HSPB1, IGF1, IGFBP1, IGFBP3, IL13RA1, JUN, KAT5, LBP, LDHA, MDK, MMP1, MT2A, NDRG1, NT5E, PAOX, PGK1, PPP1R15A, PRKAR1A, RCAN1, SAP30, SLC2A1, TGIF1, TNFRSF18

Column: 12917_2016_881_MOESM6_ESM.xlsx-up-regulatedDEGs_Pathway_Common-Unnamed_5
Genes (40): ADM, BHLHE40, C3, CCL2, CLU, CSF1, DDIT4, EGLN3, ENO1, FGF1, FGF2, FN1, FOSB, GAPDH, HK1, HK2, HSPA1A, HSPB1, IGF1, IGFBP1, IGFBP3, IL13RA1, JUN, KAT5, LBP, LDHA, MDK, MMP1, MT2A, NDRG1, NT5E, PAOX, PGK1, PPP1R15A, PRKAR1A, RCAN1, SAP30, SLC2A1, TGIF1, TNFRSF18

Column: 12917_2016_881_MOESM6_ESM.xlsx-down-regulatedDEGs_Kegg_pathway-Unnamed_2; 12917_2016_881_MOESM6_ESM.xlsx-down-regulatedDEGs_Kegg_pathway-Unnamed_5
Genes (17): CD27, CD28, CD4, CD5, CNTFR, CTLA4, GJA1, ICOS, IL20RB, IL7R, LEF1, LIFR, MAPK13, PKP2, PLA2G2C, PLCG1, TGFB2

Column: 12917_2016_881_MOESM6_ESM.xlsx-down-regulatedDEGs_Pathway_Comm-Unnamed_2; 12917_2016_881_MOESM6_ESM.xlsx-down-regulatedDEGs_Pathway_Comm-Unnamed_5
Genes (18): CD28, CD4, COL4A1, CTLA4, ESR1, ETV1, FABP4, GJA1, ICOS, LEF1, MAPK13, MYB, NDRG2, PAOX, PLCG1, RET, SPTBN2, TGFB2

Column: 12917_2016_881_MOESM4_ESM.xls-Colostrum-Symbol
Genes (200): ACTB, ACTG1, ALDOA, ANXA2, ARPC1B, ATF4, ATP5F1E, ATP5MG, B2M, BRD2, BTN1A1, CCL2, CD151, CD44, CD53, CD63, CD81, CDKN1A, CHEK1, CIDEA, COTL1, CREB3L1, CREM, CSF1, CSN1S1, CSN2, CSN3, CSTB, CTBP1, CTSB, CTSD, CTSZ, CXCL1, CXCL8, CXCR4, DDIT4, DNAJB1, DUSP2, EEF1A1, EEF1B2, EEF1G, EEF2, EIF1, ELF5, ENO1, ERO1A, FABP3, FASN, FAU, FTH1, FTL, FXYD5, G0S2, GABARAP, GAPDH, GMDS, GNAS, GPI, GPX1, GRN, GSTP1, HCAR2, HCAR3, HID1, HMOX1, HSP90AA1, HSPA5, HSPA6, HSPA8, ISG15, JUN, KRT19, LALBA, LAPTM5, LDHA, LGALS3, LONP1, LTF, MFGE8, MPC1, MPC2, MT-ND1, MT-ND4, MT-ND5, MUC6, MYBBP1A, MYL6, NFKBIA, NOTCH1, OAZ1, OST4, P4HB, PAEP, PGK1, PKM, PPIA, PPP1R15A, PRDX1, PSAP, PTGES3, RAB1A, RACK1, RPL10A, RPL11, RPL12, RPL13, RPL13A, RPL14, RPL17, RPL18, RPL18A, RPL19, RPL22, RPL23, RPL23A, RPL24, RPL26, RPL27, RPL27A, RPL28, RPL29, RPL3, RPL30, RPL35, RPL35A, RPL36, RPL36A, RPL37, RPL39, RPL4, RPL6, RPL7, RPL7A, RPL8, RPL9, RPLP0, RPLP1, RPLP2, RPS10, RPS11, RPS12, RPS13, RPS14, RPS15A, RPS16, RPS17, RPS18, RPS19, RPS2, RPS20, RPS21, RPS26, RPS27, RPS27A, RPS28, RPS29, RPS3, RPS3A, RPS7, RPS8, RPS9, S100A11, S100A12, S100A8, S100A9, SAT1, SDC2, SDS, SERF2, SERP1, SERPINB4, SERPINB6, SGK1, SH3BGRL3, SLC2A3, SOD2, SPP1, SQSTM1, SRGN, SSR4, ST14, TALDO1, TMEM160, TMSB10, TMSB4X, TNFAIP6, TPT1, TSPO, TUBA1B, TXN, TXNIP, TYROBP, UBA52, UBB, UQCRH, VIM, VNN2, XDH, XPC, ZFP36

Column: 12917_2016_881_MOESM4_ESM.xls-120-days-Symbol
Genes (133): ACTB, ACTG1, ALDOA, ATF4, B2M, BRD2, BTN1A1, CD151, CD53, CD63, CD81, CHEK1, CIDEA, COTL1, CSN1S1, CSN2, CSN3, CTBP1, CTSB, CTSD, CXCL8, CXCR4, DUSP2, EEF1A1, EIF1, FABP3, FASN, FAU, FTH1, GNAS, GPX1, GSTP1, HID1, HSP90AA1, HSPA8, JUN, KDM6B, KRT19, LALBA, LAPTM5, LPO, MFGE8, MPC1, MPC2, NFKBIA, NOTCH1, OAZ1, OST4, PABPC1, PAEP, PIGR, PLIN2, PRDX1, PSAP, PTGES3, RAB1A, RACK1, RPL10A, RPL11, RPL12, RPL13A, RPL14, RPL17, RPL18, RPL18A, RPL19, RPL23, RPL23A, RPL24, RPL26, RPL27, RPL27A, RPL28, RPL29, RPL3, RPL30, RPL35, RPL35A, RPL36, RPL39, RPL4, RPL6, RPL7, RPL7A, RPL8, RPL9, RPLP0, RPLP1, RPLP2, RPS10, RPS11, RPS12, RPS14, RPS15A, RPS16, RPS17, RPS18, RPS19, RPS2, RPS21, RPS26, RPS27, RPS27A, RPS28, RPS29, RPS3, RPS3A, RPS7, RPS8, RPS9, S100A11, SAT1, SCD, SDC2, SDS, SERPINB4, SLC2A3, SPP1, SRGN, SSR4, ST14, TALDO1, TMEM160, TMSB10, TMSB4X, TPT1, TXNIP, UBA52, UBB, VIM, VNN2, XDH, ZFP36
